Paper: PMC7769141
Gene lists read by software from the paper's tables and supplementary files (Rummagene). Names were converted to human gene symbols, whatever the organism studied; row order is not kept.

Column: rru-12-673.nxml--Gene_Name
Genes (43): AR ATF3 BMP4 BMP7 BNC2 CDH11 CTNNB1 CYP11A1 DGKK EMX2 ESR1 ESR2 FGF10 FGF8 FGFR2 FKBP4 GLI1 GLI2 GLI3 HAAO HOXA13 HOXA4 HOXB6 HOXD13 HSD17B3 HSD3B2 INSL3 IRX6 LAMA5 LSM1 MID1 MTHFR MYRF PGK2 SHH SPRY1 SRD5A2 SRY STARD3 STS TGFBR2 WT1 ZEB2
